Paper: PMC12036091
Source: Rummagene, which extracts columns of genes from supplementary tables. Genes are given as human symbols even where the study used another organism, and not in the table's order.

Column: jcav16p2321s1.pdf-2-TERT
Genes (17): ANGPTL7 CASQ2 CKMT1B DPP6 GBX2 HFM1 KIAA1210 KLHL4 MAB21L3 PADI3 PLA2G4E PLA2G4F SCN7A TRIM63 TRPM3 UGT1A6 ZNF208

Column: jcav16p2321s1.pdf-8-TERT
Genes (20): ATP12A B4GALNT2 CCR8 DSG1 EPGN EVPLL GBX2 H2AC13 KRT3 KRT31 KRT74 KRTAP4-1 LHX5 MAB21L3 OR2B6 POU4F1 SLC34A1 TLX3 TMPRSS11F UGT1A6

Column: jcav16p2321s1.pdf-9-H4C4
Genes (39): APOC2 CALML5 CBY2 CKMT1B DLL3 DQX1 FOXA1 FOXE1 FOXN1 GAST GSDMC H2AC14 H2AC16 H3C12 H3C8 HAPLN1 HOXC13 IGF2BP3 KLC3 KLRG2 KRT78 LGALS7B LHX2 MAJIN MCIDAS NEIL3 NMU OTX1 PADI3 PLA2G4E PLA2G4F PTGDR RNF225 SACK1B SYT8 TTC6 ZIC2 ZIC5 ZYG11A

Column: jcav16p2321s1.pdf-10-E2F7
Genes (42): ACTG2 ANXA8 ASPM BHMT2 BMPER CNN1 CRYBG2 CYTL1 DES DIRAS1 DLGAP5 E2F2 EXTL1 F10 FGF7 FREM1 GPR87 HRC HSPB7 HTR2B IQANK1 LRRC2 MGARP MYRIP NAP1L3 NCAM1 NECAB1 NGF NOVA1 NRXN3 OVOL1 PCDHB5 PCDHGA2 PGR PIANP PITX1 PRTG PTGIS SEC14L6 TCEAL7 TMEM108 UHRF1

Column: jcav16p2321s1.pdf-11-ALKAL2
Genes (42): ABCA8 ACKR5 ACR ACTN2 ADAMTS8 ADCYAP1R1 ADGRD1 ADRA1D ANGPT4 C1QTNF7 C8orf88 CADM3 CCDC89 CSDC2 FAM180A GFRA1 GREM2 GSTM5 HAND2 HIPK4 HPSE2 HSD17B13 HSPB2 JPH4 KCNMB2 MAGEL2 MAMDC2 PCDHB6 PEG3 PGM5 PKNOX2 PTGER3 PTGFR RBM24 SLC1A7 SLC35F1 STAC2 STUM TACR1 THPO TRPC4 ZNF835

Column: jcav16p2321s1.pdf-12-NPY1R
Genes (42): ACTC1 ANGPTL1 ART4 ASPA ATP1A2 BCHE C16orf89 C20orf203 CABCOCO1 CCDC85A CCL23 CDO1 CHRDL2 DUSP26 FHL5 FXYD1 GDF10 KCNA5 KLHL10 LONRF2 LPAR4 MYOCD NAP1L2 NKAPL NTRK3 NUDT10 OMD PABPC5 PCDHGA3 PLK5 PLN PTCHD1 PURG RBFOX3 RSPO1 SGCA SLC5A4 TPSG1 VEGFD WSCD2 WT1 ZBTB16

Column: jcav16p2321s1.pdf-13-GPIHBP1
Genes (40): AGTR1 ANGPTL7 AQP8 ATRNL1 BPI C7 CA4 CASP12 CASQ2 CCL14 CHRDL1 CRHBP DPP6 ECRG4 ERVFRD-1 GALNT17 GDAP1L1 GPR22 HFM1 KCNB1 KIAA1210 KLHL4 MEOX2 MYL3 NPAS4 OGN PI16 PTTG2 RASA4B RCVRN RGS22 SCN2B SCRG1 TCEAL2 TCF21 TRIM63 TRPM3 WDR17 ZCCHC12 ZNF208

Column: jcav16p2321s1.pdf-14-CTNNA3
Genes (24): ADH1B C1QTNF9 CCL16 CD300LG CMA1 CMTM5 DGKB FAM180B GPM6A KLHL33 LCN10 LCN6 MAS1 MYOC MYOZ2 OPCML PRND SCN7A SEL1L2 SYT9 TCF23 WNT9B ZNF676 ZNF99

Column: jcav16p2321s1.pdf-15-mRNA
Genes (12): CCL14 DSG1 FOXN1 HOXC13 LCN6 OGN OVOL1 PLA2G4E SLC34A1 TCEAL2 TCF21 TMPRSS11F

Column: jcav16p2321s1.pdf-16-TMPRSS11F
Genes (22): AGTR1 APOC2 C7 CCL14 CCR8 CRYBG2 DPP6 DSG1 FOXN1 GSDMC KRT3 KRT31 KRT74 KRT78 LCN10 MYL3 OGN RNF225 SLC34A1 TCEAL2 TCF21 TMPRSS11F

Column: jcav16p2321s1.pdf-17-SLC34A1
Genes (24): APOC2 C7 CCL14 CHRDL1 CRYBG2 DSG1 ECRG4 FOXN1 GPIHBP1 GSDMC KLRG2 KRT3 KRT78 LGALS7B MYL3 OGN PLA2G4E SACK1B SCN7A SLC34A1 TCEAL2 TMPRSS11F ZCCHC12 ZNF208

Column: jcav16p2321s1.pdf-18-MYL3
Genes (20): AGTR1 APOC2 BPI CCR8 CHRDL1 CRYBG2 FOXN1 GPIHBP1 GSDMC KLC3 KRT31 KRT74 KRT78 MYL3 OGN OVOL1 SCN7A TCEAL2 TCF21 TMPRSS11F

Column: jcav16p2321s1.pdf-19-SLC34A1
Genes (26): APOC2 C7 CCL14 CCR8 CRYBG2 DPP6 DSG1 E2F7 FOXN1 GPIHBP1 GPR22 KLRG2 KRT3 KRT74 LCN6 MYL3 OGN OVOL1 PLA2G4E SACK1B TCEAL2 TCF21 TCF23 TMPRSS11F UGT1A6 ZNF208

Column: jcav16p2321s1.pdf-20-KRT78
Genes (29): APOC2 BPI C7 CASP12 CCL14 CCR8 CRYBG2 DSG1 ECRG4 FOXN1 GPIHBP1 GSDMC KLRG2 KRT31 KRT78 MAJIN MYL3 OGN OVOL1 PLA2G4E RNF225 SACK1B SCN7A SCRG1 SLC34A1 TCEAL2 TCF21 TMPRSS11F ZNF676

Column: jcav16p2321s1.pdf-21-DSG1
Genes (29): AGTR1 APOC2 C7 CASP12 CCL14 CHRDL1 CRYBG2 FOXE1 FOXN1 GPIHBP1 GSDMC KRT3 KRT31 KRT78 KRTAP4-1 LCN6 LGALS7B MEOX2 MYL3 OGN OVOL1 PI16 RGS22 SACK1B SCN7A SLC34A1 TMPRSS11F ZIC2 ZNF208

Column: jcav16p2321s1.pdf-22-LRRC37A9P
Genes (28): APOC2 CASP12 CCL14 CCR8 CHRDL1 CRYBG2 DPP6 DQX1 DSG1 E2F7 FOXN1 GALNT17 GPIHBP1 KLC3 KLHL4 KRT3 KRT74 MYOC PLA2G4F RNF225 SCN7A SLC34A1 TCEAL2 TCF21 TCF23 TMPRSS11F ZCCHC12 ZNF208

Column: jcav16p2321s1.pdf-23-GAST
Genes (29): AGTR1 C7 CASP12 CCR8 CRHBP CRYBG2 DSG1 E2F7 ECRG4 GPIHBP1 GSDMC KLC3 KRT3 KRT78 LCN10 LCN6 MYL3 OVOL1 PRND RGS22 RNF225 SCN7A SCRG1 SLC34A1 TCEAL2 TCF21 TMPRSS11F WDR17 ZCCHC12

Column: jcav16p2321s1.pdf-24-KRT31
Genes (27): APOC2 CCR8 CD300LG CKMT1B CRYBG2 DPP6 E2F7 FOXN1 GALNT17 GPIHBP1 GPR22 GSDMC KLC3 KLHL4 LCN10 MAB21L3 OGN PLA2G4E RGS22 RNF225 TCEAL2 TCF23 TMPRSS11F ZCCHC12 ZIC5 ZNF208 ZNF676

Column: jcav16p2321s1.pdf-25-OVOL1
Genes (31): AGTR1 APOC2 BPI CASQ2 CCL14 CD300LG CHRDL1 CRYBG2 DSG1 E2F7 FOXE1 FOXN1 GALNT17 GSDMC KLC3 KRT31 KRT74 KRT78 KRTAP4-1 LGALS7B MCIDAS MYL3 OGN PLA2G4E PRND SACK1B SCRG1 TCF21 UGT1A6 ZCCHC12 ZNF208

Column: jcav16p2321s1.pdf-26-DPP6
Genes (26): C7 CASP12 CCL16 CCR8 CHRDL1 DPP6 DSG1 ECRG4 FOXN1 GALNT17 KLHL33 KRT31 LGALS7B MCIDAS MEOX2 MYL3 OGN PLA2G4E PRND SACK1B SCRG1 SLC34A1 TCEAL2 TCF23 ZCCHC12 ZNF676

Column: jcav16p2321s1.pdf-27-OVOL1
Genes (29): ADH1B AGTR1 APOC2 CASQ2 CCR8 CRHBP CRYBG2 DSG1 E2F7 EPGN FOXN1 GALNT17 GSDMC HFM1 KLC3 KRT74 KRT78 LCN10 OVOL1 PLA2G4E RGS22 RNF225 SACK1B SLC34A1 SYT9 TCF21 TMPRSS11F ZCCHC12 ZNF208

Column: jcav16p2321s1.pdf-28-GPIHBP1
Genes (27): AGTR1 APOC2 BPI C7 CCL14 CHRDL1 CKMT1B CRYBG2 DQX1 DSG1 E2F7 FOXE1 FOXN1 KLC3 KLRG2 KRT3 KRT31 KRT78 LCN6 MEOX2 MYL3 MYOZ2 OGN PRND RNF225 SLC34A1 ZCCHC12

Column: jcav16p2321s1.pdf-29-SLC34A1
Genes (30): APOC2 C7 CASP12 CASQ2 CCL16 CD300LG CHRDL1 CRYBG2 DQX1 E2F7 FOXN1 GPR22 GSDMC HFM1 LCN10 LGALS7B MYOZ2 OPCML OVOL1 PADI3 PLA2G4E PLA2G4F PRND RGS22 SACK1B SLC34A1 SYT9 ZCCHC12 ZNF676 ZNF99

Column: jcav16p2321s1.pdf-30-LRRC37A9P
Genes (27): AGTR1 APOC2 CCR8 CHRDL1 CRYBG2 DSG1 E2F7 FOXE1 GALNT17 GAST GPIHBP1 GPM6A GSDMC KLHL33 KLHL4 KRT3 KRT74 MAB21L3 MYL3 NEIL3 PADI3 RGS22 SACK1B SCRG1 SLC34A1 ZCCHC12 ZNF208

Column: jcav16p2321s1.pdf-31-ZNF208
Genes (32): C1QTNF9 CRHBP CRYBG2 DPP6 DQX1 DSG1 E2F7 ECRG4 FOXE1 FOXN1 GALNT17 GAST GPIHBP1 GPM6A GPR22 GSDMC KLC3 KLHL4 KLRG2 KRT3 KRT31 KRT74 MYL3 OPCML PLA2G4E PLA2G4F RCVRN TCF21 TCF23 UGT1A6 WDR17 ZNF208

Column: jcav16p2321s1.pdf-32-LGALS7B
Genes (29): AGTR1 BPI C7 CHRDL1 CRYBG2 ECRG4 GPIHBP1 GSDMC KLC3 KLHL4 KRT3 KRT31 KRT74 KRTAP4-1 LCN10 LCN6 MAB21L3 MYL3 NMU OGN OVOL1 PLA2G4F PRND RNF225 SCN7A SLC34A1 SYT9 TCF23 ZCCHC12

Column: jcav16p2321s1.pdf-33-SCRG1
Genes (29): APOC2 CASP12 CCR8 CRHBP CRYBG2 DSG1 FOXE1 FOXN1 GPIHBP1 GSDMC HFM1 KLC3 KLHL4 KRT3 KRT31 LGALS7B MYL3 MYOC NPAS4 OGN PLA2G4E PLA2G4F PRND RCVRN SACK1B SLC34A1 TCF21 TCF23 WDR17

Column: jcav16p2321s1.pdf-34-LRRC37A9P
Genes (29): APOC2 BPI CALML5 CCL14 CCR8 CRHBP CRYBG2 E2F7 ECRG4 FOXE1 FOXN1 GPM6A GPR22 GSDMC KIAA1210 KLRG2 KRT3 KRT31 KRTAP4-1 LCN6 LGALS7B MAB21L3 MYOZ2 OGN OPCML SACK1B TCEAL2 ZNF208 ZNF676

Column: jcav16p2321s1.pdf-35-DQX1
Genes (32): APOC2 CASP12 CCL14 CCR8 CHRDL1 DPP6 DQX1 DSG1 E2F7 GAST GSDMC KLC3 KLRG2 KRT3 KRT31 KRT74 KRT78 KRTAP4-1 LCN10 LCN6 MAB21L3 MYL3 OGN PADI3 PLA2G4E RCVRN SACK1B SCN7A SEL1L2 SLC34A1 TMPRSS11F ZCCHC12

Column: jcav16p2321s1.pdf-36-PLA2G4E
Genes (29): ADH1B AGTR1 APOC2 BPI CCL14 CRHBP CRYBG2 DQX1 DSG1 E2F7 FOXE1 FOXN1 GPIHBP1 KLC3 KLHL4 KLRG2 KRT3 KRT31 KRT74 KRT78 MCIDAS MYL3 PADI3 PRND RGS22 RNF225 SACK1B SEL1L2 TMPRSS11F

Column: jcav16p2321s1.pdf-37-CASP12
Genes (16): ADH1B AGTR1 CASQ2 CMA1 CRHBP FOXE1 GALNT17 GSDMC KRT31 MAS1 MEOX2 MYOZ2 OVOL1 RGS22 TCF21 TMPRSS11F
